Paper: PMC13753672 (part 11 of 61)
Source: Rummagene, which extracts columns of genes from supplementary tables. Genes are given as human symbols even where the study used another organism, and not in the table's order.

Column: PTR-40-6154-s001.xlsx-Sheet1-Unnamed_28
Genes (1838): CLN5, TRIP6, EIF4EBP2, FRAT2, TECR, PTPRN, PNPO, PSAP, ATP6V1A, TST, TMEM143, COMMD4, SLC11A1, FAAP100, DOHH, GET4, SLC7A7, SIDT2, FER1L5, HINT2, RPP25L, XDH, CBARP, MMP8, SIVA1, ABLIM2, TSPAN6, INTS5, GDPD1, LAMTOR1, ITPRIP, LRFN4, TMEM205, ADAMTS15, SDHC, TEX264, CSDC2, MRPL2, MGST3, FMC1, SEC22A, SF3B5, GALK1, GSTA2, C12orf57, TMEM120B, RPS29, SHKBP1, RAB4B, NDUFA2, DGAT2, FBXO44, TMEM158, CDC42EP2, TRIM47, KIFC3, SLC11A2, TBC1D20, SLC25A38, CDC42EP4, SYN1, MIB2, ACY3, PTGIS, GJC2, KDELR1, HSDL1, SLC49A4, TMBIM6, FGFBP1, TMEM38B, NUDT17, SNX15, JOSD2, CTIF, PFKL, MED28, TMEM176B, CDKN2A, SLC71A2, MFAP4, MED16, TNFSF12, GBA1, NDUFB9, TMEM41B, ABHD3, NOS2, FGD2, ATP6V0A1, TMEM216, RABAC1, S100A16, LRRC61, BCL10, MAN2B2, MMP10, HMCN2, HYAL2, ZFPL1, SYPL1, BLVRB, DNASE2, GLMP, EMILIN1, PDXK, ABCC2, TRIB3, PSMB3, GARIN5A, SLC36A1, INKA1, POP7, C8G, SPPL3, THAP3, B3GALT6, NDUFB8, GPR84, FANCF, CENPV, ATP6AP1, RUNDC3A, PLAAT3, ADPRH, SLC38A12, PIGC, EPPK1, BLOC1S3, GPR20, GPR19, UNC50, SPTB, MED30, SPSB3, TPGS1, TMBIM1, SLPI, MEF2B, GIPC2, SLC26A6, BCAS3, BOK, UPP2, MMP13, SDC1, TAP2, MAP3K10, DEF8, FCRLB, SH2B1, LAMTOR4, RPP14, TMEM53, AP5S1, SMDT1, SAT1, PHAF1, SUMF1, MAD2L1BP, F8A1, GTPBP1, MARCHF10, PLEKHO2, RFNG, ARF5, MAZ, GPR153, TTC36, GRTP1, AP1M1, PSMB4, SPHK1, H4C9, GNPTG, FOLR1, ITGB2, MRM2, SPG21, NME4, LGALS7, MRGPRF, UROD, ALAD, MARCHF8, NAPRT, PLPP1, ATP6AP2, RNASEK, PDLIM7, ZDHHC18, CGN, CNTNAP1, RITA1, P2RY6, PPT2, GGT5, ZNF219, TBCD, TSPAN11, LZTS2, ALDOA, MCAT, GORASP1, RPS20, COMMD5, MTCH2, ZMAT5, TYMP, ACAD10, PNKP, TOR2A, PDCD2L, PSKH1, SMIM26, RASL12, MUL1, CCNI, EXOSC5, TOM1, RNF185, XYLT2, GET3, LAPTM4A, CTSB, PHETA1, MGMT, SERINC3, NDUFS7, HPS1, LEPROTL1, RCE1, PDGFB, CLEC11A, BDKRB2, HEXA, TRAPPC5, UBE2M, ADPRS, RRAGC, SUN2, GPR149, RELA, RPS27L, PIN1, COX4I1, PGAP3, NEURL2, TMEM86A, HEXB, DDX28, ENTREP3, ISLR, PTTG1IP, ABTB2, COA6, ANAPC11, CRADD, POLR2F, NUDT18, PEX16, HSPBP1, TEAD2, LASP1, ADRM1, TNXB, CMTM4, NEURL3, NCKIPSD, KRTCAP2, RNPEPL1, ALDH4A1, RPL18, OPN3, MEGF8, NENF, PRUNE1, TMEM38A, NPC2, EBI3, BNIP3, DDAH2, AP5B1, MNT, HOMER3, TELO2, BAG6, ERI3, OIT3, IFI27, TMEM134, ATP6V1G1, RHOD, NTMT1, RING1, FASTK, DBP, NAA80, UQCRC1, MYMX, RND2, RPS9, TMEM147, PPM1M, IFI30, TOMM6, SHF, DNASE1L1, UBE2L6, SBK1, RIT1, ENGASE, UNC119, PHYHD1, EPS8L2, LITAF, DNM1, SCLY, G6PC3, TRAM1L1, ATP6V0C, MTARC2, HACD1, FDPS, ADAMTSL2, CSTB, HECTD3, TGM2, PRSS36, NOS1, FOXD2, SLC35F5, SACK1H, PNPLA7, STARD5, PRMT6, ZSWIM7, PRDX5, ABCD1, CYP11A1, IGFBP4, QDPR, CMTM3, MIF, RENBP, OPLAH, GLB1, GGA2, MACROD1, GPATCH3, PCBP4, YDJC, MOK, ZC3H12A, APBA3, SLC35F6, H2AC19, TPST2, TIMM13, URGCP, RHOC, NUMBL, ARHGDIA, HMGA1, OLFM1, CREG1, KLF11, SOD1, MPV17L, PIP5K1C, ALDH3B1, ITGB5, EMP3, DEDD2, WFIKKN1, MRPS6, CIB1, LSM8, ABCB9, ARPC4, CTF1, PYCR3, FAAP20, MMP2, TTLL12, WDR27, MOSPD3, RNF166, TXN2, PARD6A, TMEM192, SNX21, MGST2, ADCK2, PIM3, UBTD1, USP50, CUTC, MON1A, GAL3ST2, COL16A1, MCRS1, ATG4D, POLD4, AZIN2, METRNL, AVPI1, ATP8B3, DMAC1, PELO, WDR25, SOD2, PLPP2, ST6GALNAC6, URM1, BCAT2, ZXDC, PLET1, RPL18A, CD82, IP6K1, NECTIN2, DHRS11, CRY1, PARD6B, PEBP1, RAPSN, SPSB2, FTH1, BCL7C, JAM2, MGAT4B, DMRTA2, MAPK3, COL4A1, HDAC5, APOD, PMM1, POLM, ZBTB3, CCL17, SAA1, SLC25A10, TFPT, DUSP2, MAOA, PMEPA1, LRRC4B, TIMM10, MRPL11, MAD2L2, NUDT8, VEGFB, MFSD11, DMAC2, SEC61B, SLC35E4, S100A4, MRPL36, AOC1, CALHM5, TMEM242, VPS51, OXLD1, TSPAN10, RPL10, RBM42, ASS1, RGL2, PTPN23, P2RX4, SAMD1, AACS, SCAP, SYNGR2, VPS8, TRMT61A, LARS2, FAM117A, LYSET, GMPR, TMEM160, MAFA, MAPKAPK2, RAB4A, NFKB2, IFITM2, C1QTNF6, LRRC28, DNAJB2, PAFAH1B3, ANGEL1, HPS6, RUSC1, ZNF496, GTPBP3, ABHD14A, CYGB, ADI1, BRF2, EIF3F, YJEFN3, HMGCL, S100A6, SCRN2, RPL8, ABHD8, NYX, RAB29, REX1BD, HPDL, PLPP7, FTL, PTDSS2, RPS19, SOHLH2, GABARAP, NAGPA, RAB24, TPRG1L, CDK4, CCL8, RTP4, UQCC2, ATP5MC2, CCN5, GNB5, CD300A, TUSC1, TBC1D2, INF2, SMPD1, HDAC11, ACD, FAM20C, LAPTM4B, ATP5F1D, H2AC25, ECHDC3, ACAP1, PARS2, CDPF1, CD14, CNPY3, ATF3, COQ10B, GIPC1, CDC34, POLR2G, MLANA, MRPS12, COX19, DNPEP, GPR146, SLC6A8, IBA57, CTNS, TFEB, PKIG, H1-2, ATG9B, CYSTM1, RBM38, ASB6, UCP2, SNX8, TMT1B, CYB561D2, GDNF, ADAM15, CNDP2, IDNK, NDUFB2, PHLDB1, WFDC3, DHX34, KLHL30, EVA1B, TAX1BP3, OBSL1, TMEM109, SPHK2, MRPL43, STARD3, GNB2, PRR7, MPND, UBE2G2, RPS5, TMEM223, TSPAN4, TDRP, APEH, FLCN, KLC4, INSYN1, IGFBP6, UQCR11, PLTP, GRIK5, TMEM14A, SLC2A6, AURKAIP1, PGD, TBC1D10A, LRRC27, AJUBA, NBL1, ACSF3, SORCS2, MCRIP1, CD63, TBCC, AGT, FGF21, ATP6V0B, SCAMP4, MOCS1, CAPN11, NDUFAF8, MEIS3, TGFB1, CMTM5, CRLF2, KLHL22, SERTAD1, R3HDM4, ALG1, TMEM256, QSOX1, ANKRD9, CRLF1, TAF1C, ENO2, CCDC85B, LRRC41, TSEN54, EMC6, MMRN2, SLC27A4, BOD1, ATF6B, RACK1, STK17B, ADAT3, CUL7, FBXW4, CUTA, ARSA, UFSP1, LAMP1, SNRPB, GCAT, PAXX, GTPBP6, LTBR, PCDHGA1, AMDHD2, GLA, PLIN4, NR1H2, RNF167, FZD2, CSK, LDAF1, RPS12, APC2, SLC31A2, EIF6, SLC1A2, NDUFAF3, PKDCC, MVB12A, PLSCR3, NR1I3, PPFIA3, DPH3, CYB561A3, RPS14, FAM53A, ATP6V0E1, DIPK1B, FIZ1, ORAI3, CMPK1, TRMO, TMEM14C, RELL2, RTL8B, RHOQ, SDC3, ARHGAP22, PDLIM2, BRK1, ZYX, TENT5B, DDT, GP1BB, MRGPRD, ADCY7, IER3, TNFRSF9, ISYNA1, CFB, ACP3, CYB5R5, ELK1, ZXDB, PLPPR2, HK1, MAP2K2, LRP10, TRMT1, ATP6V1F, CLCN7, NEIL1, TMEM50A, GPLD1, AP2A1, ATG13, GCHFR, BORCS6, QTRT1, NME6, TBKBP1, ZMIZ2, IP6K3, DAPK3, RNASE1, ZDHHC8, SPTLC1, ABCB8, SSR2, GNS, GLIPR1, CUEDC2, TMED3, C1QTNF5, FEM1A, PLEKHB2, B9D2, EEF2, NR2F6, VWF, RNF181, DTX2, COQ10A, LRRN4CL, SERF2, DUSP15, POLR1C, SLC35C1, TTYH3, ADAMTS7, NAPSA, ITM2C, ATP6V0D1, ZSWIM8, ARHGEF19, NR2C2AP, MAMDC2, TMEM37, SGPL1, RBX1, CD300LB, PITPNM2, SELENBP1, HTRA3, ATG101, CHPF, AGPAT4, MANBA, SLC35H1, SLC39A11, IPO4, NOP9, BCAR1, NIPSNAP3B, TMEM168, VPS37C, HOXD9, CLPTM1, PCDHGC3, AQP3, DNAJC12, SHLD1, BET1L, NUBPL, TXNDC16, TNNI2, ZBTB22, GPX4, GNPDA1, PSMB8, RNF187, SLC37A4, DPP7, DHTKD1, ENTPD2, UBAC2, TMEM268, SAMD14, LEMD2, MMP11, TMEM219, PDZK1IP1, PAOX, SLC41A3, DOK1, CXCL5, PLOD1, OSGEP, RIOX1, MRPL38, CACNA1A, CNOT12, ABHD16A, PIP4P1, PPP1R13L, SLC25A39, XYLB, TYSND1, HES6, NDN, RAB3D, NINJ1, NFKBIB, HRAS, SCAMP3, FBXW9, LCMT2, TLNRD1, DACT3, ASPSCR1, RAVER1, MMP3, KDM4B, ST3GAL3, TSPAN17, SELENOK, SLC27A1, SDSL, MIF4GD, ARRB2, TSPO, RETREG2, SQSTM1, SCO2, SGSM3, SLC45A3, HSD11B1, CARD14, SLC2A8, FAIM2, MRPL54, OSTM1, VPS37D, SMIM14, PSMB5, RXRB, SYS1, TMEM151A, KHK, PCDHA9, MYD88, ZMYND10, EIF1, PSMG4, USF2, PLBD2, PSMB10, YPEL3, MAN2B1, SLC8B1, TAPBP, WDR83OS, FDX1, C1QTNF1, SDCBP, H2AC6, ALOXE3, LYPLA2, TSLIG3C, KLHL36, PTH1R, TIMP4, RASSF7, PGP, DGCR2, FAM174C, BID, FRMD8, MVD, ARL8A, H2AC18, SOCS1, SSR4, NDUFA13, PLAC8, TRADD, TMEM41A, DTX4, SMIM40, RAB43, ACADS, SWSAP1, DPH1, DGKZ, LSM1, FKBP8, MEP1A, YRDC, ACY1, GCH1, H4C8, CNBD2, DPT, MRPS34, COL4A2, SCAMP2, TMEM222, TM2D2, B4GALT2, CLBA1, ATP5MC1, VAT1, BAX, FAM219A, GPN2, KLHDC3, SUSD1, PRXL2A, CLIP3, VPS52, NTPCR, TM2D3, CHTF8, RNASEH2C, CDK2AP2, COL18A1, YIPF1, PORCN, MTCH1, PLCB2, SHISA5, NDUFA9, MPV17L2, ACOD1, OGFOD2, PLIN3, TBCB, BOLA1, HSPB2, DMWD, SLC15A4, THAP11, GABARAPL2, DNPH1, ATP5MC3, LAMP2, CLP1, PDE1B, PKN1, MAP1LC3A, BTBD2, WDR81, CAMK2A, FDXR, NUDT16L1, UNC45B, NXPH4, NDUFA7, TMEM179B, COX5A, UQCC5, HSPA1A, ARMC5, PYGO2, CDC42EP5, SERP2, TRAPPC9, NATD1, PIGV, NXT1, ORAI1, EEF1AKMT4, SUOX, NME3, UBL7, P2RY2, NDUFA8, TSC22D4, CD33, SEC11A, UNC93B1, COL6A1, ACCSL, UFC1, WTIP, SLAMF8, S1PR2, SNTA1, RRAD, LOXL1, SLCO4A1, TCIRG1, MPLKIP, FAU, LPCAT2, SYNC, RER1, MOCS3, RELB, MGAT1, COX7A2, ZNF319, PNPLA2, ZBTB45, EI24, RNPEP, DYNC2I2, IL17RC, RDH10, MRPS24, CERS1, TAF6L, MRI1, RDM1, TMEM203, ST3GAL4, SARDH, NDUFA6, TLR4, SMOC2, PWWP2B, PCBP1, SLC40A1, ABHD17A, MLF2, TMEM9B, NDUFC1, INAVA, CTSW, KISS1R, TCN2, DEGS1, NIPAL3, SIRT3, RAB5IF, POLL, LENG9, DBN1, IAH1, NDUFC2, DOLK, LGALS3BP, RHOG, MSMO1, TOMM7, PPP1R16A, MIEF2, DAD1, PAQR8, GIPC3, ADCK5, PDK2, SLC25A23, TRPM4, NHERF2, SH2B2, SPRYD4, DEPP1, HTRA1, MRPL4, DLGAP2, FNDC10, GPHA2, MTLN, TIMM50, AEBP1, COL3A1, SLC35D4, PXYLP1, MROH1, CST3, COPS9, DUSP3, MAP1LC3B, CBR3, PRTG, KLHDC8A, ALKBH7, LRRC46, MRPL10, CLDN9, CSRNP1, KCNAB2, SLC25A1, YIF1B, EPHX1, ROMO1, ANKRD13B, ECH1, RAB20, CTDNEP1, NPC1, MFSD12, PI16, NKAIN1, POLR2H, ELMO1, SARS2, PTRH1, LIMD2, ALDH16A1, HYI, TM7SF2, MYL6B, VKORC1, CHMP1A, FBXW8, NIPA2, CEBPB, AP2S1, EML3, LRRC14, PRCP, EBP, CHAC1, AHNAK2, MAF1, MMD, TOMM20, CAPG, ETHE1, SH3BP2, ZC3H3, HIC1, SH3TC1, PLD3, RHPN1, CMTM7, LRWD1, YIPF4, HMOX1, PLEKHJ1, COL6A2, LRP11, ATP5MG, SLC48A1, MARCHF2, PACSIN3, TBXA2R, ERF, SCAF1, NDUFB6, VNN1, CLPP, TIGD5, OBSCN, NUDT6, SMCO4, RNF215, CDIPT, PLEKHG5, OGDHL, RTN4R, SLC6A7, POMGNT2, UBXN6, SLC61A1, CEBPA, SPIN4, TMUB2, MFSD1, PLSCR1, TREX1, BST2, PDE2A, SLC39A4, BAALC, TMEM98, ATRAID, NEU1, APH1A, NDUFV1, MAP1S, MPG, DUOXA1, TRIR, RNF114, ADCK1, GIT1, UBALD1, COA3, DUSP12, BSG, PCDHGA9, ZNHIT2, DUOX2, EGLN2, ETS2, RHBDD3, COQ8B, PAQR7, TRPV1, EFHD2, FAM110A, CCND3, SORBS3, CDKL1, SIRT2, GEMIN7, UCKL1, PINK1, LY6E, TOMM40L, BAMBI, TSEN34, HILPDA, FAM174A, FOXD1, KLHL21, MEX3D, CCDC183, PLOD3, RHOB, SMIM12, TMEM60, MRPS16, TPRA1, ATF5, WNT6, ASAH1, PARVB, VHL, CAPN1, MYBPC3, SPSB1, YIF1A, GPC1, SLC29A1, PIK3IP1, TMEM17, ICAM1, MARCHF3, GTF2H4, MRPS23, SAYSD1, MAP4K1, SDF2L1, SMIM7, LARP6, GSTM1, FGFR1, STAP2, HSCB, MARCKSL1, SERP1, PRDX2, ATP5F1E, COPE, NFKBIL1, PRCD, RAB31, RPS16, SH3BGRL3, OSBPL5, PPP1R37, TNS2, MARCHF9, FAM171A2, PIP4K2C, TADA1, SLC39A3, YIPF3, CTSK, CCDC184, MVP, MTFR1L, NAGK, JUND, COL17A1, SUGCT, BAD, WBP2, FBXL8, WNT9A, PHOSPHO1, SLC50A1, PSEN2, BORCS5, MYDGF, PIH1D1, SLC25A33, TXNDC15, TMBIM4, CHIC2, DUSP28, GNG7, ATP6V0E2, TMEM120A, SLC66A1, TBC1D13, PPP1R14B, CHPF2, SFT2D3, FOXO6, ATP13A2, CENPB, GPR137, ZDHHC12, NFATC4, CFAP300, GP5, ATP6V1B2, EPHB4, NTN3, SIX5, MGST1, RAB9A, LIX1L, FABP4, C1QTNF12, SEMA6C, PDPN, CTDSP2, MSLN, NAGLU, SYNPO2, PTOV1, CRYZ, NCLN, SLC66A2, VASP, ARHGEF10L, HDHD3, CACFD1, NAGA, ABHD12, LIPT2, NUDT22, FAM89B, LAMTOR5, TSFM, TMEM150A, COL5A3, TSPAN12, TRNP1, SPIB, TRIM63, COQ7, STRA6, PLA2G12A, NT5DC2, FANCE, ABHD14B, IFT27, PPP1R3E, RCAN1, CTU1, PCBP2, DERL2, KTI12, NPEPL1, GSTO2, ERG28, ORMDL1, NDUFB5, YPEL5, TIMM22, VGF, PBX4, NDUFB11, SDF2, IL3RA, PTDSS1, MYLK2, SMYD3, SPPL2B, RRP9, GRN, TLR2, TOMM22, PHF1, ACVRL1, RNF157, CORO7, P2RX7, SLC33A2, ESRRA, AGAP3, ANKRD34A, LRRC73, ARL2, GPR35, SLC25A14, WSB2, KLF2, TEX261, H3C15, PEX2, CD320, MYPOP, MKNK2, AUP1, JTB, CCL2, FPGS, TMEM198, RTL8A, UBC, TNFRSF12A, PSENEN, CNPPD1, ALKBH2, CHURC1, SLC12A9, SLC5A6, AIF1L, ZFPM1, GAS1, EPHB6, COTL1, LMAN2, EIF4EBP1, HEBP1, LRFN3, CERS5, CTDSP1, DHCR7, NTF4, GAREM2, MYOM2, IGLON5, FBXO6, SLC35B2, ENDOG, RPSA, RAB34, MRPS14, TBC1D10C, OVCA2, DEXI, AKIRIN1, BCKDHA, TMEM176A, RNF11, WDR62, ESYT1, MAPK8IP1, FZD8, GNL1, SDHAF1, EXOSC4, AIG1, TBC1D10B, GABARAPL1, LSM10, PHLDA3, INTS1, CAMK2N2, CPM, CAVIN3, CYB5A, ATG9A, FBLN1, CDC42EP1, ARRDC1, METRN, CLN8, HSD17B8, SARAF, NADK, DVL2, CMKLR1, USH1G, GSTA5, DAZAP2, KRT8, HVCN1, ACOT8, RAB3IL1, ATP1A3, TM2D1, MCOLN1, UQCRFS1, RPLP1, SF3B4, CAMK2B, TAP1, SAC3D1, AGPAT2, SLC36A2, ZDHHC7, MUS81, NCDN, COMTD1, AKT1, RTL8C, VMAC, PACS2, TARBP2, HS1BP3, RUSC2, NSMCE1, BBC3, DCUN1D5, PIGS, PTGES2, AGTRAP, RASA4, SLC38A7, NPDC1, TMEM208, SYTL1, P4HTM, INO80B, HIGD1A, RAMP3, PGAM2, AAMP, SSH3, TKFC, DLGAP1, CCDC194, NNMT, TMEM132A, PEX19, INAFM1, HINT3, LIPA, KLF16, CTSD, DCXR, PIANP, CHCHD10, STK11IP, LGMN, BDH2, PCDHGB4, WRAP73, MIEN1, CARD19, TPP1, PAM16, TESK1, EMC9, CORO1B, SLC25A29, FAM221B, CTXN1, RTN2, SSBP4, TMEM128, SLC10A3, SEMA7A, HM13, CLTA, GFER, LGALS9, DYRK1B, FAM43A, TRAPPC6A, GRHPR, OAZ2, RPUSD3, IPO13, TRIM62, TUBA4A, FCHSD1, COG8, COLQ, TUSC3, PIGX, DNAJC30, ATG2A, FUCA2, RAB1B, COX14, ENG, STEAP3, OAZ1, RPLP2, SCAND1, SLC75A1, GNG10, VPS18, NPAS1, ZFAND3, PTCH2, FAM180A, CAMP, NUBP2, FOXS1, AP5Z1, ARHGAP44, ABTB1, TMEM9, PXN, TLR7, TMC6, LMF1, GRINA, TMEM121, LIMS2, B3GNT9, SDHD, SELENOM, PGAP2, ADAMTSL5, SRP9, SSC4D, IER5L, KPTN, JUP, HIGD2A, PTGDS, MMP14, PGPEP1, TMEM119, TRAPPC2L, SAA2, PHF5A, FCSK, LRRC47, POSTN, MOSPD1, TMUB1, MOAP1, MRPL34, INPP5A, PALM, IMMP2L, ST6GALNAC4, GALE, IL16, VPS37B, MRPL53, RORC, MPZL3, SMIM19, H1-3, ARMC6, H2BC21, HLF, SEMA3B, GGA1, EPN1, TMEM115, RBCK1, MED25, HSD3B7, SLC52A2, FBXO2, ICMT, IL34, PLA2G6, NAPA, BLOC1S4, FIS1, GPR68, WDTC1, SLC67A2, SNAPC2, LLGL1, RPS21, PLEKHF1, SLC4A2, ABI3, PGAP6, SLC20A1, TRMT112, ORAI2, NIBAN2, TBC1D17, WBP1, TSSC4, GYG1, SYNGR1, TCN1, FBXL6, ELOF1, PEX6, TAGLN2, UBIAD1, TMEM202, UNC119B, DXO, CD68, KCTD17, PGLS, NPR1, RPS10, PARP10, TWF2, PTPA, MYO7A, SLC17A9, RPS13, CTNNB1, SNRPG, TMEM116, VPS26C, CTSA, ITGA7, CCDC97, IRF2BP1, NECTIN1, DPEP1, SRPX2, TMED1, GSTP1, TNFRSF21, CHCHD2, SMIM20, TBC1D25, ADAM11, PXMP2, AAR2, ITGBL1, RGL3, STIMATE, IL12RB1, MIMS2, GSTO1, B3GALT4, PEMT, KRT80, CCDC120, UAP1L1, HSD17B14, DDA1, CHRNB1, PEF1, PEPD, VSIG10L, NDUFS2, USB1, ZDHHC4, CCDC22, CLN6, SEMA5A, UNC45A, SLC46A1, B3GAT3, DNAL4, HACL2, NUDT14, DIPK1A, PPP2R5B, ELOVL1, MFGE8, SLC16A13, DUOX1, SLC35A2, FBXL15, NIP7, ANTKMT, EBPL, IMP3, THEM6, RAB11FIP5, BAHD1, MAFF, COPRS, MVK, ARF3, ZMYND15, LY96, NRGN, TIMM17B, NUDT19, TMEM185B, PAFAH2, NKIRAS2, GPAA1, EHMT2, CXCL16, BTD, HR, FDX2, SNU13, BRI3, TMEM258, TECTA, SLC16A10, FAM234A, PLEKHH3, UPP1, DERL1, NDUFA11, NXN, LGALS3, AKT1S1, BBLN, SF3A2, DPM3, TMEM101, ARF6, RNH1, KLC3, CCS, PPP1R35, ENHO, ZNRF1, IGSF8, TBC1D22A, SREBF1, TVP23B, CCN2, FCGRT, DBNDD2, ALAS1, RPS6KA4, MLYCD, DCTN3, EMC10, TRABD, BHLHE40, PRRG2, GAS2L1, THOC6, WDR6, TLE5, DGAT1, ABHD4, COX8A, GAA, COX7A2L, TMEM33, CXCL1, TCTN3, SPNS1, TGFB1I1, ICAM5, SPR, APRT

Column: PTR-40-6154-s001.xlsx-Sheet1-Unnamed_29
Genes (1907): CENPC, XKR5, MET, FGF23, RRP1B, EFCAB11, DDX52, ADNP, NLRP2, IL1RN, TOGARAM1, PPP3CA, THAP2, XRCC6, LTBP1, DIXDC1, HAUS7, MTSS1, MRNIP, LARS1, IZUMO4, HOXA2, EEIG2, EREG, CENPH, RBPJ, CCDC112, POLD3, GNL2, RND1, BUB1B, FAM114A1, OBI1, STEAP2, IKZF2, CRYBG1, LYRM7, RADX, CEP57L1, SRR, DNAJC2, PLAU, ZFP14, FAT4, NEMP1, ICE1, TBL1XR1, MSH3, PRICKLE1, CDSN, POLE3, CCDC82, RAB27A, IGF1, HMGA2, MNAT1, NIBAN3, SMG1, RPS6KB1, DCAF17, PDE1C, REXO2, LIN54, CENPN, MRPL42, ROCK2, RGS8, ZCCHC7, ARHGEF6, TRMT11, SLC18A2, GJB5, PHF14, CKAP5, GLRX3, KLF3, THOC1, CCN1, JAK1, PIBF1, ABLIM1, CEP57, KIF14, H3C14, CBLN3, LTO1, FANCB, STC2, CKS2, HEPH, ODC1, NFATC2, RBMX2, IVNS1ABP, THYN1, CFAP69, NIPBL, LCA5, ATF2, AKAP11, MTFR2, POU2F2, GAS2L3, SEPTIN10, NPR3, TMEM86B, SEC16B, CCNL1, RIGI, SPP1, RFC3, ATP6V1G2, SMARCA1, PTPN2, PABPC1, STMN1, KLK6, STAG1, UBXN2A, PLCB1, SGO1, HDGFL3, GPR17, OVGP1, BCLAF3, FAR1, NMT2, EWSR1, PPP1R12A, SYNGR4, AEBP2, CKAP2L, DNAJC21, SENP7, RBM27, NAA16, MPHOSPH8, RNF20, RIF1, MLH1, BBIP1, KRT15, PRPF3, SFXN2, TMPO, CDCA7L, PINX1, CLINT1, MIA2, ZCCHC17, TRIP13, ALDH1L2, SHCBP1, LEO1, GOLIM4, KIF21A, RFX3, CEP78, TBC1D4, HMGXB4, DNAH6, CEP162, LCORL, PSPC1, PRRX1, TAF1A, DBT, IL13RA2, PNISR, TTC21B, THRB, TSPYL4, FBXO11, TEAD1, BARD1, NUP210L, EIF3C, LRIF1, NVL, RFC4, HAUS3, TAF1D, SLMAP, NHS, PPP4R3A, CDCA5, RNF168, CCDC18, ODR4, CCDC80, BRIP1, NRXN2, NCOA2, ZCCHC8, ZKSCAN1, NPAS3, RBM39, IMMT, LLPH, CDK12, HMMR, ZBTB16, AXDND1, POLH, TTK, USP1, MX1, MEIS1, UTP6, USP2, APOBEC1, GALNT15, NR4A1, RAD18, NCOA6, SLCO2A1, RAD51, CBX1, PLAG1, BST1, ARHGAP32, ANKRD17, TM6SF1, NUP88, SNED1, PDZD8, SH2D5, MCM8, MRPS31, UBE2V2, TRMT10C, THBS1, GXYLT1, PPL, CACYBP, PPWD1, CUL3, PLA2G4B, YME1L1, DEPDC1, MSH5, FOXM1, PRKCA, RFC5, TEC, STIP1, PKN2, CASP1, CD24, ANK3, RFC1, MYEF2, FGF7, DNM1L, SHANK2, ALDOC, ITSN2, PALM3, ALG13, HJURP, SRPK1, FILIP1L, CCDC186, MRE11, EXO1, CEP295, HEMK2, RPL35, CARMIL1, SLC1A3, DHRS9, CD53, KAT2B, N4BP2L2, IL18RAP, ZNF106, SV2A, SKA2, LYAR, INTS2, TAGAP, KIF5A, FAM124A, RNASEH2B, RTL5, TSLP, CALCRL, ETV1, SPARCL1, BEND6, KLF9, TMCC3, PARP2, KIF22, PDAP1, TRIM43B, DKC1, SUCO, USP15, SP140, NUCB2, MT-ND2, GPR39, ADAMTS16, PAPOLG, ERLEC1, DDX18, NPAT, ORM2, TSLIG3A, RNASE10, FANCA, WDHD1, CCNE2, DNAJC9, VPS37A, RBM15, FGFR3, NPAS4, EIF2S2, DMKN, EMP1, TGFBR3L, E2F7, FER, RASAL2, TBCE, UPF3B, HSP90AA1, LAYN, CSTF3, BRCA2, AVIL, NHSL1, PHYHIPL, NXF1, CDC27, RACGAP1, ADAM23, RIN1, CCDC88A, KMT2E, TRO, LACC1, ARL13B, USP25, SGTB, ADAMTS5, MUC2, MAP9, USP16, CUL1, PRR22, MAGED2, CUL4B, DHFR, ZRANB2, DDX27, ZFC3H1, FXYD5, TRPM6, CALML4, HSPA12A, LIME1, ZFR, CDNF, PEG3, ABI3BP, MCM10, MKI67, NDUFAF2, IFT80, TRIM24, SLK, ZDHHC21, NOL4L, INO80, EXOSC9, CDC40, CNOT2, ESR2, PUS3, HYKK, RRM2, SACS, RSRC1, TAX1BP1, BCAP29, FIP1L1, IKBIP, DIS3, MYL9, DONSON, FAM107A, TONSL, ANKRD1, ASAP2, F8, ZFP90, CFDP1, FZD4, SNAPC3, HNRNPR, MAGI3, TAB2, TLK2, UXS1, TOPBP1, SEPTIN6, UGT1A1, PHLDB2, DCLRE1C, SOS1, WNK3, HNRNPU, SPRY4, MTIF2, UTP11, ZC3H8, PTN, CDKN3, RAB30, ZFP37, RB1CC1, NOL8, TAF1, UTP3, RPS6KA3, CLASP2, CEP135, REXO4, U2SURP, GDPD2, ADCY1, KLF4, DZIP3, DLX1, RBMX, PASK, LIN9, PJA2, GDA, SOX9, CIBAR1, CPAP, MAK16, POLA1, COPS3, SMC1A, PNN, ACBD5, RESF1, CCDC34, ANXA1, KRT13, KATNAL1, GLMN, MAN2A1, TMEM184C, RBM5, FIGNL1, ODF2L, MROH2A, CDC5L, NAPEPLD, MNS1, PCM1, PARP8, GBP2, ELL2, GBP4, NPY4R, IGF2, RBM41, RASA2, GABRE, WFDC12, PWWP2A, ZC3H15, YTHDC2, NHSL2, SEPTIN7, COBLL1, ADA, CEP128, RAD51AP1, MCM5, VDR, SH3KBP1, ZC3H7A, MBD5, E2F8, MYCBP, SCN10A, SHPRH, DYNC2H1, ZSWIM6, EVI5, XRCC5, MSH6, NUP107, TPM4, YEATS2, REV3L, NKRF, SPAAR, C2CD5, CARD6, JARID2, MTRES1, ZKSCAN3, GPATCH11, TFDP1, HPX, PKNOX2, BLM, APOB, OIP5, BZW2, BLZF1, MTR, CCND2, MEIS2, KNL1, LRRIQ3, MSS51, CCDC137, CEP192, PTGIR, SNW1, PLA2G4C, PTGS2, WNK1, ARHGEF39, SRBD1, CD38, F5, EPAS1, RPA1, ZBTB26, HARS1, FST, PIDD1, CLU, ARNT2, LSM12, KIN, EIF5B, NET1, NSD2, PIGH, CEP63, BICC1, CNGB1, NCAPD3, DEPDC1B, OGT, SNX14, ORC2, DDX10, EPRS1, DHX29, SS18, HMGCS2, CCNB2, SNCG, CRCP, OFD1, TRABD2B, UVSSA, ESPL1, RASGRP3, GTF3C3, ALKBH8, ADCY3, GKAP1, CLCF1, POP4, TBX6, HOXC13, PRPF38B, BORA, ZNHIT6, ANP32A, SPICE1, BMAL2, BOD1L1, CDC14A, SMC6, TNRC6A, ECT2, PIMREG, ZRANB3, DHX36, DCLRE1A, HAUS1, SEC63, MBNL2, CHD9, HAUS5, FAM161B, WDR72, CDC45, GABPB2, GEN1, ARHGAP4, BRCC3, DDX50, PSD4, GATA3, RBIS, ZMYND11, GPATCH4, POLR3G, FANCD2, ERICH1, RUBCNL, MND1, DNAI4, HMGN5, KLK10, NSRP1, RANBP2, GPRIN3, THSD4, SEC62, PAN3, GOLM1, TNNT2, CHD1, MEDAG, NR4A2, TBX15, TUBE1, MAD2L1, CHST3, MYO1A, PAPPA2, TCF12, CCDC122, NSFL1C, RANBP1, NEMF, ERBIN, ATRX, PLCB4, CP, EBNA1BP2, EPHA4, CLSPN, ADAM10, GCNT4, AKAP8, SNX25, APC, NUCLEOLIN, LPAR4, SCARA5, KIF20A, TK1, POLE2, SLC4A8, MASP2, STYK1, HNRNPDL, VCAN, PPA1, ZKSCAN4, G2E3, KRT16, EFNA5, HOXA6, GGNBP2, ADAMTS12, STK39, ARHGAP18, GPC6, PITPNM3, ZHX1, CDH11, SRP72, CYP11B1, SINHCAF, STAG2, DNTTIP2, ZKSCAN8, UHRF1, SKIDA1, INTS6L, GTSE1, SGCD, PPARG, STX16, MCM6, ANLN, VEPH1, ZEB2, LIG4, FRMD4A, CIP2A, MITD1, RMI1, MAGI1, CDHR1, ZFHX4, ESCO1, NKAPD1, METAP2, NAPB, IFIT1, CNTLN, HEY1, RAD21, DENND2D, PLEKHA4, PFKFB1, LZTFL1, MAP3K1, PWWP3B, PDE8B, CLDN15, CD247, IFT38, ID3, CD46, MRPS15, CDK8, ADAM9, GNL3, FXYD3, MAPK12, USP45, CROCC2, RIPPLY1, KIF11, PRIM1, PDE5A, UPRT, RGS2, ATAD2B, SLC27A3, ATAD2, DBF4, TCF19, NMNAT1, RALGAPA1, TSC22D2, ESF1, CEP112, MGME1, HLTF, COG5, RDX, PREX2, CIT, CRAMP1, HIRIP3, KLHL23, PDCD4, KLF7, USP34, SET, BRCA1, TPP2, BAHCC1, DOCK7, KDM6A, MASTL, ISG20L2, SPIDR, WDR75, LTV1, SEMA6D, HDX, ARGLU1, XPO1, RND3, KTN1, GK, ACRBP, DUSP6, PRPF40A, NDE1, PCF11, TCERG1, SEMA3G, SLX4IP, LMOD1, AP3M1, TUT4, ZBED6, BBS7, FAS, DDX46, PNPT1, MAP3K5, FAM133B, KRT83, RSRC2, RMDN2, SLC4A1AP, PHIP, IKZF5, GBP3, CAPRIN2, CCDC62, MALT1, PPM1K, ADH7, MIS18BP1, TRIL, CDCA7, ZGRF1, SMC4, NSL1, MPHOSPH9, PALS2, CELF5, LUC7L3, FSBP, P2RX3, AGER, MANEA, ADGB, CEP55, GLIS3, CENPU, ARHGEF3, DGKI, UBE2K, RASA1, CDH2, LIG1, ARHGAP20, CLIP4, HSPA4, RAPGEF5, KIF20B, CKAP2, EBF1, CCP110, SESN3, TAF9B, ZMYM5, ELOA, CLDN19, BCL2L15, MBD4, YAE1, LRRC17, DEPTOR, USP8, MELK, PEG10, WDR38, PLEKHG4, GARIN1B, RYR1, ITGB3BP, PCDHGC4, METTL14, PIN4, KIF5B, FNDC1, GTF3C6, SRSF11, POLI, CHIC1, BDNF, ASF1B, YPEL4, TOP2B, SMPD3, UBE2C, GREM2, SACK1D, MTCP1, MTRF1, TIMELESS, CENPA, KIF2A, SNRPA1, MT-ND6, PLA2G4A, SYCP1, PSMC6, PAX8, GAS7, PPIG, COL8A1, ENOX1, PAXIP1, EMSY, OLR1, CCDC174, CDC25C, CFAP100, PHF3, IQCB1, ASPM, NOG, NFE2L2, IGIP, SLC7A1, MAPK8IP3, SLC43A1, NCAPH, YTHDC1, GSTCD, DENR, PIK3CA, NASP, MMS22L, CCDC66, SETD2, KNSTRN, RAB7B, PVRIG, SLC35G2, CEMIP2, PARG, WWC1, ALMS1, RHBDL1, ZNF445, TET1, VILL, DPF1, CCNA2, AKNAD1, ORC3, SHOX2, RIOK2, SHROOM4, JAK2, AHCYL1, LARP7, HSPA4L, ALPK1, ERCC6L, KIF15, GLCCI1, RBBP6, PIPOX, MCPH1, JADE3, ACSL5, KAT6A, PEAK1, MAMLD1, TRIT1, RCCD1, INTS8, OGN, TAF9, TYW5, SFPQ, KIF18A, USP47, ORC4, CDH17, PLEKHA5, CCAR1, INTS12, ZFP62, ITIH4, DCHS2, SRFBP1, SAXO6, TRAIP, LRRC71, NIBAN1, MID2, ZNF292, OSTN, HES1, ITGA1, SF3B1, TASOR2, TENT5A, CPLANE2, EHBP1, ADAMTS9, HOXA3, ZC3H6, MRPL1, CXCL10, ORC6, ADD2, SUZ12, SYN3, PNMA1, PIF1, SLA2, VRK1, AKAP6, CASP4, MXD3, ABCA4, NUP54, LMNB1, PKP4, GLDC, NBN, EFCAB7, STXBP4, HPF1, AMT, CTBP2, GRPR, DZIP1, STC1, DSN1, PMS2, ARID4B, PGGT1B, SNRNP48, ATXN7L1, RGS5, PSMD1, NAB1, STX18, ABRAXAS1, HASPIN, IK, CEP70, RBM28, CENPK, YBX1, FAM107B, RGS11, PLK2, SNAPC5, ZC3H14, TSHZ3, PRDM10, CEP89, MBIP, BAZ1A, SLC8A1, LAMB3, CCT6A, ZBTB18, ORC1, CLOCK, P4HA3, ETV5, ECPAS, KHDC4, SMAD9, DNASE1L2, HDAC1, RYBP, BDP1, AURKB, SORCS1, VLDLR, SMC5, RPF2, UCHL5, KATNAL2, AURKA, NCAPD2, EIF4ENIF1, INPP5B, MCM4, SEPTIN11, PDE4DIP, KMT5A, NUF2, TBC1D1, INTS6, TPX2, PDCD5, PUM3, R3HDM1, UTP20, HAT1, MAML2, ABCE1, ING2, PTX3, PSD3, PLK4, SREK1IP1, CLCN1, CLK4, EIF3A, CCDC169, GNAQ, PKD2, CRIM1, FBXO48, TTF2, OMD, ANKRD49, GINS3, TRPS1, DMTF1, PACSIN2, SPC25, SEMA3C, TNFRSF18, SPAG5, NRIP1, GRHL2, DNAJC7, TOP1, NAV2, THBD, APBB2, CDCA3, UTP14A, GNPTAB, PAX3, IFT74, PARP1, SPATA24, HMGB3, MYBL1, PDE8A, DOP1A, ILF2, TIMP3, TTC14, PAPOLA, ID2, KIF4A, MPDZ, ENOX2, MTREX, PRP4K, STK3, NOLC1, PAPOLB, ARHGAP11A, ATAD5, NBEA, CLK1, PPARGC1A, FNBP1L, SF3A3, SPDYA, HNRNPH1, TROAP, RAD54B, DNAJC1, CFAP97, MRPL47, PGM2, DNAJB14, KLF12, ASCC3, DICER1, TAFA5, FOSL1, TRIM39, SASS6, GCFC2, DDX11, PALB2, PAPPA, FANCM, BRMS1L, CLEC2D, ROCK1, GARIN1A, TOPORS, ZBTB20, SYT12, RBM34, HNRNPH3, KRT19, BTBD6, CETN3, PARPBP, FGFR2, SCLT1, INTS13, HNRNPA2B1, NEK4, WRN, ARMCX4, CAST, NAALAD2, HTRA4, CEP72, KCNN3, TARS1, KIRREL3, HSPD1, HDC, ARHGAP5, RPL21, UIMC1, SCFD1, HRH1, NR1D1, STON2, PLP1, CLMP, LRRC75B, CHM, KNTC1, DGKA, RTTN, HAUS8, NRP1, TLR1, IFT57, NECAB3, CHEK1, RPAP3, TAB3, BBS4, NUSAP1, NES, WDR43, FES, PRKG2, MT-ATP8, TTC39B, MYO9A, CENPF, FNDC3A, ATP5IF1, SON, PHF6, TARS3, MTERF2, MAP2K6, WDR76, FOS, BNC1, RAB42, DIAPH3, UPF2, CAMK1D, DND1, RAD54L, TJP1, GBP7, SFR1, CDC6, SECISBP2L, SLC16A6, ABCG4, GPSM2, NAE1, PPIL4, PLEKHA6, TMED5, LRP2BP, RPS24, CPSF2, COPS2, TBC1D8B, INVS, PSMC1, VPS54, ZFPM2, HEG1, NRG1, TGS1, SMARCA2, N4BP1, CATSPERD, TRIM17, IL36R, POLN, RAI14, DDIAS, OXR1, PPP1R7, CCDC15, CYFIP2, CYCS, HMGB2, PRPF39, CNGA2, USO1, EMX2, TTYH1, PUS7, FAM13C, CTH, PTTG1, ATP11B, SSRP1, COL12A1, CENPQ, GRIA1, KIF23, BRAF, GFRA2, TBX3, SYT11, FERMT2, SBF2, KLF6, LRCH2, EIF2AK2, TCF7L2, TPR, SPRR2B, SMC3, SIN3A, PCDH19, CEBPZ, CHML, UGGT2, SPART, SETX, ADAMTS1, RAB39B, INHBA, GPBP1, GDPD3, CEP152, TTF1, ARID4A, FLRT2, EZH2, SOX11, EFCAB3, PRKAG3, EMC2, BCLAF1, QSER1, ZMAT1, RIPK3, SPDL1, DEK, IARS1, SETBP1, RWDD3, ARHGAP33, FMNL2, AQP1, CLCN2, DLC1, TERT, HEATR3, RNF111, RPP30, PLEKHH2, NUCKS1, MYO19, MIPOL1, RNF128, BRICD5, SLC43A3, ATP2B1, PA2G4, DOCK1, ALDH1A1, HYLS1, RNF6, CC2D2A, CASP12, BIRC5, ANK1, POLE, RAET1E, ANGPT1, EIF4G3, BUB1, TRMT5, IQGAP3, PAK3, TBC1D32, SFXN5, EHMT1, SMCHD1, PPP2R2A, UBASH3B, MYBL2, ERCC6L2, USP37, SAMD9L, BUD31, ITIH2, EFNB2, HTATSF1, RPS6KA5, NCAPG, RRM1, ABCD2, NONO, ALS2CL, NCALD, FTSJ3, FKTN, HIPK2, VPS36, CNTD1, NAV3, HAUS6, PTPN12, AHR, EME1, RSL1D1, TRMT13, S1PR1, PTCD3, CENPP, MLKL, PDS5B, SIMC1, CDCA2, TRDMT1, SLF1, NPNT, CXCL17, ANKRD35, SSX2IP, NFIB, ARRDC4, MYO1B, GPR88, RASSF2, ATP10A, GRK5, RBM26, SCAF11, CCNF, CDK13, SKA1, CXXC4, DHX9, CASK, FRA10AC1, ARHGAP26, SLC35F3, SRSF5, NR2F2, HSP90B1, RLF, ZAN, SKA3, CTCF, METTL16, TERF1, STARD6, CNTRL, GMNN, SLC24A5, COL28A1, CCNB1, PHF10, TM6SF2, RIBC1, GAB3, CCNL2, STIL, CCDC74A, TMOD1, FAM135B, EXOSC2, SMC2, CENPE, MDC1, KIF24, POLK, UBR3, TPM1, CALD1, SKP2, SP100, PROB1, FAM169A, TICRR, ATP8B4, TNMD, N4BP2, NEXN, NOL7, ONECUT2, TEX9, SERBP1, STXBP3, CCDC17, GADD45G, EDRF1, CDR2, CEBPG, SAMHD1, SWT1, PIK3CB, LRR1, PITPNC1, HSPH1, CCDC167, RAD50, MBNL1, ADAM12, STX17, RALGPS2, PTCH1, USF3, FMOD, CFAP36, LXN, NTRK3, DQX1, JAG1, ZNG1A, TCP11X2, MPHOSPH10, PMS1, INPP1, RECQL, FMN1, NOP56, ZNF260, KCNRG, RBBP9, CDC20, SAMD5, SIPA1L1, OAZ3, KRT5, CENPS, MYC, NOL4, NPM1, TPM2, PBRM1, GJA1, PDS5A, ELOVL6, LANCL3, NCOA7, MLH3, POLQ, HDLBP, RPP38, CDK14, TGFB2, CEMIP, PYGO1, RPGRIP1L, BAIAP2L1, MAP4K3, DSCC1, ICE2, PLPP3, BTAF1, UACA, HELLS, LRRC14B, SSB, CYP2S1, PLEKHA8, SDCCAG8, PDSS1, PDE1A, FHL1, MYLIP, KIF2C, SLIT2, GPD1, HMGB1, THOC2, NDC80, NEK2, PSMD12, SORBS2, STAMBPL1, TMSB4X, TOP2A, SLC9A5, ATOH8, AHCTF1, ZUP1, CAMSAP2, RBMS1, EXOSC8, PDE4B, CTNNAL1, CCL20, GPBP1L1, ZNF296, RAPGEF6, NXF3, ZBTB11, HAS2, PHF20L1, PCDH18, PARM1, NOP58, DNMT1, PIK3C2A, DNAJC8, CGAS, STIM2, ETAA1, RTL1, SERPING1, MYSM1, PRICKLE2, YES1, SH3RF2, GCC2, NOC3L, DLGAP5, DTL, MLLT10, FUBP1, SMARCA5, CMYA5, TAF1B, BCL11B, PRDM15, LRRCC1, TMSB10, NSUN2, TSHZ1, LRG1, MAP3K14, DNA2, CRELD1, LIN28B, COLEC12, DMXL1, RAB11FIP2, PPP2R3A, MED13L, MATR3, RTKN2, ZNF431, PALS1, INCENP, RBP2, TAF15, ATP1B2, ALCAM, ARHGAP29, LRRC4C, TIPIN, KIZ, DDX21, DRC8, AP1S3, KRIT1, SERPINC1, RRP15, MSI2, STX1B, SP4, RMI2, PNRC2, SUV39H2, PROKR1, SPA17, COX20, GATC, ZMYM2, POLA2, SLU7, BCL2, TAF5, GRHL1, GREM1, BMAL1, SARNP, FKBP3, NEIL3, CENPI, USP9X, NOP14, GAS2, DPH5, NEK1, LGALS2, HYCC1, MEX3A, GSAP, CD72, CREB5, CENPM, FBN1, CEP170, MBD2, WWP1, EFCAB14, NAA15, EDN1, CHTF18, CCDC14, CD2AP, RTF1, NUP153, NCAPG2, TYMS, PTPN22, ARHGEF9, GINS1, TTC3, TASOR, RPGRIP1, CDKL5, CDK1, SLTM, USP49, SLC12A2, ASH1L, NKAP, GABPA, SFXN1, MTBP, DNAJC28, FBXO5, AOC2, RBM10, UFL1, BCL6, UBE2T, PTPN13, SOS2, FCHSD2, SENP6, KPNA2, WAPL, DDR2, LMO7, CEP83, PCLAF, DRP2, GORAB, KPNB1, FGFR1OP2, ACSL3, SNAI2, KRR1, KIFC1, RTEL1, ENC1, HP1BP3, CHN2, RBM25, TOM1L1, CRNKL1, DACH2, DUSP5, PYROXD1, BRD8, NMI, CWC22, HSPA9, CCDC138, GTF2F1, ZNF148, TACC3, GLI1, MEGF9, TRIM33, CWF19L2, RAD51C, BTBD8, HNRNPM, KIF3A, MYH10, HEATR5A, PLA2G7, PRR33, KIF18B, PPP1R1B, REXO5, MAD1L1, MOB3C, STRN3, CSNK1G3, CDCA8, DOCK4, FCHO2, MCM3, CCND1, SULT1A1, TECPR2, PSIP1, SULT6B1, SAP25, PFAS, CCDC77, OSMR, WBP4, PPIP5K2, UNC13C, FAM135A, FANCI, HAS3, NEGR1, PPHLN1, EP300, RBL1, BCAT1, ZBTB41, EPB41L2, MED4, RNPC3, BACH2, PRR18, WAC, CASP8AP2, AIFM1, AHI1, MLLT3, GREB1, CNOT1, SPC24, AUNIP, MTMR12, SMARCAD1, PGBD1, ERICH3, PLK1, KLF5, OPA1, RPL4, CEP95, EFNB3, PAXBP1, SKIC3, CCL11, OSGEPL1, ISM1, RBM20, ANKRD26, TAF4B, LRRK2, PRC1, RFX7, ASAH2, SPAG1, TTLL4, BRIX1, RGS16, CCDC89, PHKB, HROB, MGA, RBM6, PTPRF, NAALADL1, PRR11, CSF1, ARHGAP19, NUP93, ZWILCH, VEZT, CEP85L, BRWD3, CFAP210, PRIMPOL, SMARCE1, PRDM5, CAVIN2, VRK2, ZSCAN30, GPATCH2, ADGRL2, PBK, NUP133, GDAP1L1, MECOM, ANKLE1, CAGE1, LETM2, FAM149A, RIOK1, RAC3, ARFGEF1, BBX, POP1, GOLGA1, PURA, CCSAP, ZFP82, CSTF2, SELP, JPT2, CWC27, RBBP8, FXR1, ARHGAP21, MARK1, PPP4R3B, TNPO3, CEACAM1, IL6, LCAT, TBC1D31, FAM111A, THAP6, GSPT1, NUFIP2, ESCO2, MIS12, KRCC1, CHAF1A, ANO1, CDC7, RPGR, PCYT1B, RECQL4, NSA2
